Paper: PMC3882126
Source: Rummagene, which extracts columns of genes from supplementary tables. Genes are given as human symbols even where the study used another organism, and not in the table's order.

Column: v1.xml-Table_1-Genename
Genes (12): ARID1B, ATRX, CHD8, JMJD1C, KDM5C, MACROD2, MACROH2A1, MBD1, MECP2, SMARCC1, SMARCC2, SMC1A

Column: v1.xml-Table_1-aliases
Genes (7): ARID1B, CHD8, JMJD1C, MACROH2A1, MBD1, SMARCC1, SMARCC2
